Paper: PMC4322947
Source: Rummagene, which extracts columns of genes from supplementary tables. Genes are given as human symbols even where the study used another organism, and not in the table's order.

Column: v1.xml-Table_2-Gene_Name
Genes (118): ACAP1 ACAP2 ACAP3 ACTR1A ACTR1B ADAP1 ADAP2 AGAP1 AGAP3 AGAP4 ARAP1 ARAP2 ARAP3 ASPM AURKA AURKAIP1 AURKB AURKC CEND1 CENPA CENPB CENPC CENPE CENPF CENPH CENPI CENPK CENPL CENPM CENPN CENPO CENPP CENPQ CENPT CEP135 CEP152 CEP164 CEP170 CEP192 CEP250 CEP290 CEP350 CEP55 CEP57 CEP63 CEP68 CEP70 CEP72 CEP76 CEP78 CETN1 CETN2 CETN3 CKAP2 CKAP2L CKAP4 CKAP5 CNTRL CNTROB CPAP CSPP1 ESPL1 GCSAM HAUS1 HAUS2 INCENP NUSAP1 PCNT PLK1 PLK2 PLK3 PLK4 SASS6 SERF1B SFI1 SMN2 SPC24 SPC25 SYCE1 TBCA TBCB TBCC TBCD TBCE TTBK2 TTL TTLL1 TTLL10 TTLL11 TTLL12 TTLL2 TTLL3 TTLL4 TTLL5 TTLL6 TTLL7 TUBA1A TUBA1B TUBA1C TUBA4A TUBA8 TUBAL3 TUBB TUBB1 TUBB2A TUBB2B TUBB3 TUBB4B TUBB6 TUBB8 TUBD1 TUBE1 TUBG1 TUBG2 TUBGCP2 TUBGCP3 TUBGCP5 TUBGCP6
